Source: Rummagene, which extracts columns of genes from supplementary tables. Genes are given as human symbols even where the study used another organism, and not in the table's order.

Genes (9): ASH1L, DOT1L, EZH2, HDAC1, KDM3A, KDM6B, SETD4, SETDB1, SMYD2
Column: v1.xml-Table_1-Key_modifier

Paper: PMC13783994
